Source: Rummagene, which extracts columns of genes from supplementary tables. Genes are given as human symbols even where the study used another organism, and not in the table's order.

Genes (6): PRKN PINK1 PARK7 UCHL1 ATP13A2 LRRK2
Column: oncotarget-06-40480.nxml--PARK_locus
Caption: harmful role of autophagy in PD models. PD related mutants like A53T α-synuclein and G20**1**  PD-associated genes/proteins and their roles in autophagySNCAParkinUCH-L1PINK1DJ-1LRRK2ATP13A2

Genes (5): ATP13A2 SNCA LRRK2 PINK1 PARK7
Column: oncotarget-06-40480.nxml--Gene
Caption: harmful role of autophagy in PD models. PD related mutants like A53T α-synuclein and G20**1**  PD-associated genes/proteins and their roles in autophagySNCAParkinUCH-L1PINK1DJ-1LRRK2ATP13A2

Paper: PMC4747347
